Paper: PMC12447748
Source: Rummagene, which extracts columns of genes from supplementary tables. Genes are given as human symbols even where the study used another organism, and not in the table's order.

Column: bb-2025-12058.nxml-Table_1-Protein; bb-2025-12058.nxml-Table_2-Proteins
Genes (5): ABL1, SRC, PIK3CA, PIK3R1, MAPK3
